Gene lists read by software from the paper's tables and supplementary files (Rummagene). Names were converted to human gene symbols, whatever the organism studied; row order is not kept.

Genes (6): FGFR1 NF1 PDGFRA PIK3CA PTEN TP53
Column: v1.xml-Table_3-Gene

Paper: PMC13805731
